Paper: PMC10536133
Gene lists read by software from the paper's tables and supplementary files (Rummagene). Names were converted to human gene symbols, whatever the organism studied; row order is not kept.

Column: v1.xml-Table_4-kinase
Genes (6): NTRK1, RET, CSF1R, FLT3, NEK2, MAP4K4
